Paper: PMC12509887
Source: Rummagene, which extracts columns of genes from supplementary tables. Genes are given as human symbols even where the study used another organism, and not in the table's order.

Column: AMS-21-4-191789.nxml-Table_I-Target
Genes (7): CTH GPX4 CBS SHMT2 GSS GAPDH RPL8
